Paper: PMC9528698 (part 11 of 51)
Source: Rummagene, which extracts columns of genes from supplementary tables. Genes are given as human symbols even where the study used another organism, and not in the table's order.

Column: NIHMS1835045-supplement-Supp_table_20_7.xlsx-RBM20_control-Gene
Genes (401): ABCA3, ABLIM1, ACSF2, ADAMTS10, ADAMTS3, ADCY2, ADRA1B, AFF3, AGO4, AICDA, AKAP13, AKT3, ANK2, ANKRD28, ANKRD44, ANO2, ANTXR2, ANXA3, ANXA4, ANXA5, AOPEP, APBB2, ARGLU1, ARHGAP10, ARHGAP21, ARHGEF26, ARHGEF7, ARL15, ARMC2, ARRDC2, ASAP1, ASAP2, ASCC3, ASPN, ATOSA, ATP10A, ATP10D, ATP2C1, ATP9A, ATXN1, B3GALNT2, BACH2, BMP4, BMP5, BMPR2, BNIP3L, BTBD8, BTG2, C9orf153, CACHD1, CALCOCO1, CAPRIN2, CASK, CCDC7, CCN2, CCND3, CCNG2, CD109, CDH11, CENPC, CENPE, CEP126, CEP290, CEP95, CFH, CFLAR, CHD6, CHST7, CHSY3, CNKSR2, COBLL1, COL16A1, COL21A1, COL4A3, COL8A1, COLEC12, CORIN, CP, CPED1, CRACD, CRIM1, CRPPA, CSAD, CSRNP3, CTIF, CTSF, CTTNBP2, CUL4B, CYP8B1, DACH1, DCAF6, DCDC2C, DENND5B, DERA, DGKH, DOCK11, DOCK9, DOK6, DST, DUOXA1, DUSP22, DYNC2LI1, DYRK2, ECHDC2, EDEM2, EDIL3, EDNRA, EEF2K, EFHD1, EFR3A, ELAPOR2, ELF1, ENOX2, ERO1B, ETV5, EVI5, FAM117B, FAM13A, FAT4, FAXDC2, FBXL20, FCHO2, FGD4, FGFR1OP2, FHIT, FIBIN, FMNL2, FNBP1, FOSB, FOXN3, FOXO3, FOXP1, FRRS1, GAB1, GATA6, GLCCI1, GLS, GLYAT, GLYATL2, GNAI1, GOLGA6L9, GPCPD1, GPI, GPR137B, GRB10, GSN, GULP1, HAPLN1, HBA1, HBA2, HBB, HERC3, HEY1, HIVEP1, HS3ST3B1, IGF1R, IL16, INTS6, IPMK, IQGAP2, IRAK3, IRS1, IRS2, ITGA1, ITGA9, ITGB5, ITPR2, ITPR3, JAK1, JAM3, JMY, KALRN, KAT2B, KCNAB1, KCNC4, KCNT2, KDM7A, KIAA0586, KIF13A, KIF13B, KIF5C, KIRREL3, KLF12, KLF2, KLF3, KLF7, KLF8, KLHL24, KLHL29, KLRD1, LDLRAD4, LENG8, LIMCH1, LMBR1L, LRRK2, LTBP2, MALRD1, MAMDC2, MAP1B, MAP2, MAP3K3, MAP3K5, MCUB, MED13L, MED27, MEF2A, MEOX2, MISP3, MME, MMP23B, MOXD1, MRAP2, MTR, MTURN, MTUS1, MYO1D, MYO1E, N4BP2L1, NADK, NADK2, NBPF26, NCKAP1, NDE1, NECTIN3, NEDD4, NEO1, NFKBIZ, NHS, NHSL2, NIBAN1, NLRP1, NNMT, NOX4, NPAS3, NREP, NRG3, NRK, NTF3, NUBPL, OGA, OGFRL1, OGT, OSBPL6, PAM, PAPLN, PARD3B, PCMTD1, PCMTD2, PCOLCE2, PCSK6, PDGFA, PDZRN4, PEAK1, PER1, PHACTR1, PI16, PIK3CA, PIP4K2A, PIWIL4, PLA2R1, PLAGL1, PLB1, PLCB4, PLCE1, PLEKHA1, PLEKHH2, PLS3, PLSCR4, PLXDC2, PLXNA2, PNPLA7, POC1B, PON2, POSTN, PPM1B, PPP1CB, PPP1R13L, PRELP, PREX2, PRICKLE2, PRKCH, PRKD1, PRKX, PROCR, PRR16, PRSS23, PTPN13, PTPN14, PTPN18, PTPN21, PTPN9, PTPRM, PTTG1IP, PWWP3B, RABEP1, RADIL, RAMP2, RANBP17, RANBP9, RAPGEF2, RASAL2, RETREG1, RFTN2, RGCC, RGS11, RHOBTB1, RIMKLB, RIOK3, RMND5A, RNF115, RNF130, RNF144A, RNF217, RRAS, SDCBP, SEPTIN11, SERPINE2, SESN1, SESN3, SETDB2, SGIP1, SGK3, SH3BGRL, SH3RF3, SHISA6, SHOC1, SKIL, SLC10A6, SLC12A6, SLC15A2, SLC22A15, SLC35E3, SLC44A1, SLC46A3, SLX4IP, SMAD9, SMCHD1, SNCAIP, SNX7, SOCS2, SORBS1, SORBS3, SORT1, SOS2, SPIRE1, SRGAP2, ST8SIA4, STK17B, STK38, STK38L, SUGCT, SULF1, SULT1C4, SVEP1, SYNE1, SYNPO2, SYTL3, SYTL4, TBC1D1, TBCK, TCP11L2, TDRD10, TEK, TFDP2, THSD4, TIPARP, TMEM117, TMEM204, TNS3, TOP6BL, TP53INP1, TPD52, TPK1, TSC22D1, TSC22D3, UACA, UBE2E2, UBR5, ULK1, ULK2, USP40, USP53, UTRN, VGLL3, WDFY3, WDR19, WDTC1, WEE1, XG, YPEL2, YPEL3, ZDHHC21, ZFYVE28, ZMAT1, ZNF235, ZNF365, ZNF385D, ZNF438, ZNF704, ZNF83, ZSCAN18

Column: NIHMS1835045-supplement-Supp_table_20_7.xlsx-TTN_control-Gene
Genes (784): AAMDC, ABAT, ABCC5, ABHD2, ABHD3, ABLIM1, ACSF2, ADAM15, ADAMTS3, ADAMTS6, ADAMTSL1, ADCY2, ADCY7, ADD3, ADRA1B, ADSS1, AFAP1L2, AFDN, AFF1, AFF2, AFF3, AGMO, AGPAT4, AGPS, AICDA, AKAP12, AKAP13, AKT3, ALDH5A1, ALDH6A1, ALDH7A1, ANK2, ANKRA2, ANKRD28, ANKRD36C, ANO1, ANO2, ANP32A, ANXA3, ANXA4, ANXA5, AOPEP, APAF1, APBB2, APLF, APPL2, ARGLU1, ARHGAP10, ARHGAP18, ARHGAP21, ARHGAP26, ARHGAP31, ARHGEF26, ARHGEF28, ARHGEF7, ARID1B, ARL15, ARMC2, ASAP1, ASAP2, ASCC3, ASPN, ATG10, ATG2B, ATL1, ATOSA, ATP10A, ATP10D, ATP11B, ATP9A, ATXN1, ATXN7L1, AUH, AUTS2, B3GALNT1, BACH2, BCKDHB, BCL7A, BEND7, BICC1, BICD1, BMP4, BMP6, BMPR2, BNIP3L, BOC, BTBD8, BTBD9, C14orf132, C1orf21, C2CD5, C2orf92, C5, C5AR1, CAPRIN2, CARMIL1, CASK, CAT, CCDC102B, CCDC68, CCDC7, CCDC88A, CCND3, CCNG2, CD109, CD44, CDC14A, CDC14B, CDH11, CDH13, CDH2, CDK19, CDKL1, CELF2, CENPC, CENPE, CEP112, CEP120, CEP164, CEP95, CERS6, CFH, CHD6, CHN1, CHST7, CHSY3, CILK1, CLASP1, CLCN4, CLMN, CMKLR2, CMYA5, CNKSR2, CNTN4, CNTRL, COBLL1, COL14A1, COL16A1, COL21A1, COL4A1, COL4A2, COL8A1, COLEC12, COLGALT2, CORIN, CPEB3, CPED1, CRACD, CRADD, CRBN, CREBRF, CRIM1, CRISPLD1, CRPPA, CSAD, CSRNP3, CTBP2, CTDSPL, CTIF, CTTNBP2, CYFIP1, CYP1B1, CYP8B1, CYS1, DAAM2, DAPK1, DAZAP1, DCBLD2, DCDC2C, DDAH1, DDB2, DDX60L, DENND1A, DENND4C, DENND5B, DENND6A, DENND6B, DERA, DGKH, DGLUCY, DIAPH1, DIP2C, DIXDC1, DMTF1, DOCK1, DOCK11, DOCK5, DOCK9, DOK5, DOK6, DPYSL2, DPYSL3, DRAM2, DST, DTX4, DUOXA1, DUSP19, DYNC2LI1, DYRK2, DZIP1, ECHDC2, ECM2, EDIL3, EDNRA, EEF2K, EEIG2, EFCAB7, EFHD1, EHD4, ELAPOR2, ELF1, ELP2, ENOX1, ENOX2, ENTPD5, ENTREP1, EPB41L4A, EPB41L5, EPG5, EPHA3, ERCC6, ERGIC1, ERRFI1, ESR1, ESYT2, ETV5, EVC2, EVI5, EVL, EXT1, EZH1, FAM117B, FAM13A, FAM174B, FARS2, FAT4, FAXDC2, FBXL2, FBXL20, FBXO32, FBXO38, FBXW4, FCHO2, FCHSD2, FGD4, FGD5, FGF14, FGFR1OP2, FHDC1, FHIT, FIGN, FLI1, FLRT2, FMNL2, FNIP2, FOSB, FOXN3, FOXO3, FOXP1, FREM1, FSD1L, FUT8, GAB1, GALM, GALNT13, GALNT8, GALR1, GAMT, GAREM1, GATA6, GCNA, GEMIN8, GHR, GLI3, GLIPR1L2, GLIS1, GLS, GLYATL2, GNAI1, GNAL, GOLGA6L9, GPBAR1, GPCPD1, GPI, GPR137B, GPR39, GRB10, HACE1, HACL1, HAPLN1, HBB, HBP1, HDGFL3, HECTD4, HEG1, HERC3, HERC5, HEY1, HMGCLL1, HPGD, HPS3, HS3ST3B1, HS6ST2, HSD17B7, HSPA12A, HTR4, ICA1L, IFT140, IFT57, IGF1R, IGSF11, IKZF2, IL16, IL17RD, IL1RAPL1, IMPA1, INMT, INPP4A, INPP5A, INSR, IP6K2, IPMK, IQGAP2, IRAK3, IRS1, IRS2, ITGA1, ITGA9, ITGB5, ITGB8, ITPR2, ITPR3, JAK1, JAM3, JCAD, JHY, JMY, KALRN, KANSL1, KAT2B, KATNAL1, KCNAB1, KCNC4, KCNIP3, KCNMA1, KCNT2, KCTD1, KCTD3, KDM1B, KDM3A, KIAA0825, KIF13A, KIF13B, KIF5C, KIRREL3, KITLG, KLC1, KLF12, KLF3, KLF7, KLF8, KLHDC1, KLHL24, KLHL29, KLHL3, KNOP1, KRABD4, LAMB1, LARGE1, LATS2, LDAF1, LDLRAD4, LENG8, LHFPL6, LIPH, LMLN, LMO7, LMX1A, LRMDA, LRP11, LRRC17, LRRC37B, LTBP2, MACF1, MAMDC2, MAML3, MAP1B, MAP2, MAP3K3, MAP3K5, MAP3K6, MAP4, MAP4K5, MARCHF8, MARF1, MASP1, MB, MBNL2, MBOAT1, MBOAT2, MBP, MCF2L2, MCUB, MED13L, MED27, MEOX2, MICAL2, MIMS2, MIPEP, MLLT3, MME, MMP24OS, MMS22L, MOB3B, MORC3, MOXD1, MRAP2, MRTFA, MTM1, MTMR8, MTR, MTSS1, MTURN, MTUS1, MXI1, MYEF2, MYO1D, MYO1E, N4BP2L1, NAA11, NAB1, NADK, NAV2, NBPF11, NBPF12, NBPF26, NBPF9, NCAM1, NCBP3, NCKAP1, NCKAP5, NCOA2, NDE1, NDRG1, NDUFAF6, NECTIN3, NEDD4, NEK11, NEK3, NEK7, NEO1, NFATC2, NGEF, NHS, NHSL2, NIBAN1, NINJ2, NKAIN3, NLRP1, NMD3, NNMT, NOX4, NPAS3, NPPA, NPPB, NREP, NRG3, NRP1, NRXN3, NTF3, NTNG2, NUBPL, NUP160, OGA, OGFRL1, OGT, OMD, OSBPL10, OSBPL6, PACSIN2, PAPLN, PAPSS1, PARD3B, PARP4, PCMTD1, PCMTD2, PCOLCE2, PCSK6, PDE3A, PDGFA, PDGFD, PDK3, PDLIM1, PDS5A, PDZD2, PDZRN4, PEAK1, PELI1, PELI2, PHACTR1, PHLPP2, PI16, PIK3CA, PIK3IP1, PIP4K2A, PIWIL4, PKP4, PLA2R1, PLAGL1, PLB1, PLCB4, PLCE1, PLEKHA1, PLEKHA2, PLEKHH2, PLEKHM3, PLS3, PLSCR4, PLXDC2, PLXNA2, PNMA2, PNPLA7, POC1B, PODN, POFUT3, POLA1, POSTN, PPFIBP1, PPIL6, PPM1B, PPM1K, PPP1CB, PPP1R13L, PPP2R2B, PRELID2, PREP, PREX2, PRICKLE2, PRIMA1, PRIMPOL, PRKAG2, PRKCE, PRKCH, PRMT7, PROCR, PROSER2, PRR16, PRSS23, PRTG, PTGR3, PTPN13, PTPN14, PTPN21, PTPN3, PTPN9, PTPRF, PTPRG, PTPRM, QRFPR, RAB11FIP3, RAB8B, RAD51B, RADIL, RAI2, RALBP1, RAMP2, RANBP17, RAP1GAP2, RAPGEF2, RASAL2, RB1CC1, RBM12B, RBMS1, RCAN3, REN, REPS1, REPS2, RETREG1, RFTN2, RGCC, RGL1, RGS11, RHEBL1, RHOBTB1, RHOBTB3, RIMKLB, RMND5A, RNF115, RNF130, RNF144A, RNF149, RNF217, ROR1, RPH3AL, RTTN, RUFY3, SAMD5, SANBR, SCN1B, SCN7A, SCP2, SCUBE2, SDCBP, SEMA5A, SEPTIN11, SERTAD2, SESN1, SESN3, SETDB2, SEZ6L, SFRP4, SGIP1, SGK3, SH3BGRL, SH3GLB2, SH3RF3, SHISA6, SHOC1, SHROOM3, SIPA1L1, SIRT5, SLC10A6, SLC12A6, SLC22A15, SLC25A27, SLC25A45, SLC35E3, SLC35G2, SLC38A6, SLC39A10, SLC41A2, SLC43A1, SLC44A1, SLC44A5, SLC46A3, SLC66A2, SLC7A8, SLCO3A1, SLITRK4, SLK, SLMAP, SLX4IP, SMAD7, SMAD9, SNCAIP, SNED1, SNX24, SOCS2, SORBS1, SORBS3, SORT1, SOS2, SOX13, SOX5, SPATA18, SPECC1, SPEF2, SPRED1, SPRED2, SPSB1, SRGAP2, SSX2IP, STIM1, STK17B, STK38, STK38L, STK39, STON2, STX7, STXBP5, STYXL1, SUGCT, SULF1, SULT1C4, SUPT3H, SUPV3L1, SUSD4, SVEP1, SWAP70, SWT1, SYNE1, SYNE2, SYNPO2, SYT17, SYTL3, SYTL4, TACC1, TAFA2, TBC1D1, TBC1D19, TBC1D32, TBCK, TBX15, TCF7L2, TCP11L1, TCP11L2, TEK, TENM4, TESPA1, TFDP2, TGFB2, THBS4, THSD4, TIAM1, TIPARP, TIPE3, TLR5, TM7SF3, TMC7, TMEM117, TMEM131L, TMEM132C, TMEM144, TMEM204, TMEM44, TMEM50B, TMEM71, TMX4, TNS3, TOP6BL, TP53I3, TP53INP1, TPCN1, TPD52L1, TPK1, TPM1, TRIM22, TRIO, TRMT9B, TRPC6, TSC22D1, TTC39B, TTC7A, TTLL11, TUBGCP6, UACA, UBAP1L, UBE2E2, ULK1, ULK2, UQCC6, USP13, USP40, USP47, USP53, UTRN, VIPR2, WARS2, WASF2, WDFY2, WDFY3, WDR19, WDTC1, WEE1, WIPF3, WNT9A, XG, XPO1, YPEL1, YPEL2, ZBED8, ZBTB16, ZDHHC21, ZFHX3, ZFP30, ZFYVE28, ZMAT1, ZMIZ1, ZNF233, ZNF235, ZNF253, ZNF273, ZNF274, ZNF280D, ZNF365, ZNF385D, ZNF438, ZNF471, ZNF519, ZNF577, ZNF704, ZNF793, ZNF83, ZNF844

Column: NIHMS1835045-supplement-Supp_table_27_7.xlsx-LMNA_control-Gene
Genes (818): AASS, ABAT, ABCA10, ABCA5, ABCA6, ABHD3, ABTB2, ACADSB, ACVR1B, ADAM33, ADARB2, ADD1, ADGRF5, ADGRG7, ADGRL2, ADHFE1, ADIPOR2, AFF1, AFF2, AFF3, AGFG2, AIDA, AK3, AKAP11, AKNA, ALDH1A1, ALDH1L1, ALDH1L2, ALDH5A1, ALDH6A1, ALDH7A1, AMPH, AMY2B, ANAPC10, ANGPT1, ANKAR, ANKMY1, ANKRD16, ANKRD29, ANKRD33B, ANKRD36, ANKRD36B, ANKRD6, ANKS1A, ANTXR1, AP4B1, APBB2, APLF, APP, ARGLU1, ARHGAP10, ARHGAP17, ARHGAP21, ARHGAP33, ARHGEF7, ARL15, ASAP1, ASPH, ASTN1, ASXL3, ATAD2, ATF7IP, ATG2B, ATL1, ATOSA, ATP10A, ATP10D, ATP11B, ATP11C, ATP7B, ATP9A, AUH, B3GNT2, BACE2, BACH2, BAIAP3, BARD1, BBOF1, BBS2, BCAR3, BCKDHB, BCL6, BDH2, BEND7, BICC1, BLMH, BLVRA, BMP2, BOD1L1, BRD1, BTBD6, C21orf58, C2CD5, C5, CACHD1, CACNA1H, CALCOCO2, CALCRL, CAPRIN2, CARMIL1, CAST, CAT, CCDC102A, CCDC122, CCDC146, CCDC149, CCDC171, CCDC180, CCDC192, CCDC28A, CCDC50, CCDC59, CCDC68, CCDC7, CCDC92, CCND3, CDC5L, CDK14, CDK6, CDK8, CDS2, CDV3, CDYL, CDYL2, CELF2, CENPC, CEP112, CEP120, CEP192, CEP350, CEP95, CERS6, CFLAR, CHIC2, CHST7, CHSY3, CILK1, CLASP1, CLCN2, CLEC20A, CLIC4, CLMN, CLTCL1, CNNM2, COL25A1, COL4A5, COLGALT2, COPZ2, CPAP, CPM, CPSF7, CRACR2A, CRADD, CREBBP, CRTC3, CRYBG3, CRYGS, CSAD, CSRNP3, CTDSPL, CTIF, CTNNAL1, CYLD, CYP4X1, CYP7B1, DAAM2, DCUN1D2, DDX17, DDX60, DDX60L, DENND1A, DENND3, DGKB, DGKZ, DHRS4, DHTKD1, DICER1, DIP2C, DLD, DMTF1, DNAI4, DNAJC21, DOCK1, DOCK4, DOCK5, DOCK9, DOK6, DORIP1, DRC8, DST, DTWD1, DYNLT5, DYRK1B, DZIP1, DZIP1L, ECHDC3, EEF1A2, EFCAB7, EFHD1, EFNB2, EFR3A, EGFR, EHBP1L1, EIF4E3, ELF1, ELK1, ELMO1, ELN, ELOVL5, ELP1, ENTPD6, EPC2, EPHA4, EPS15, ERC1, ERCC6, ETV5, EVA1C, EVL, EYA4, EZR, FAIM, FAM107B, FAM111A, FAM120A, FAM20C, FAM76B, FARP2, FAS, FAT1, FAT3, FBF1, FBH1, FBN1, FBXL3, FBXO32, FBXO34, FECH, FEM1C, FGD4, FHIP2A, FHL5, FIGN, FILIP1, FKBP5, FLI1, FLT1, FMO4, FNIP2, FOSB, FOXN2, FOXN3, FOXO1, FOXO3, FRYL, FTCDNL1, FUT8, FZD3, GAB1, GAB3, GABBR1, GABPA, GALNT1, GALNT2, GARNL3, GAS6, GATAD1, GBP1, GCDH, GCNA, GEMIN8, GHR, GIT1, GLCCI1, GLI3, GLS, GMPS, GNPTAB, GNRH1, GOLGA8A, GOLGA8B, GOLGB1, GPCPD1, GPR137C, GPRASP1, GPRIN3, GRB10, GRID1, GRID2, GRIP2, GSAP, HAPLN2, HBB, HBP1, HDX, HEBP2, HECA, HEG1, HERC3, HERPUD2, HES4, HSD17B4, HSDL2, IBTK, ICA1L, IDS, IFT54, IFT57, IFT74, IGF1R, IKZF5, IL11RA, IL1RAPL1, INPP5A, INTS3, IP6K2, IPO11, IQCJ-SCHIP1, IQSEC1, IRAG1, IRAK3, IRS2, ITGA4, ITGAV, IVNS1ABP, JADE1, JAK1, JAK2, JDP2, JMY, KALRN, KANK1, KAT2B, KAT6B, KCNAB1, KCNB1, KCNJ13, KCNQ3, KCTD3, KDM1A, KDM3A, KIAA0825, KIAA1614, KIDINS220, KIF13A, KIF5C, KIZ, KLF12, KLF13, KLF15, KLF7, KLF9, KLHL29, KLHL3, KLHL36, KMT5A, KPNA4, KREMEN1, KYAT1, LAMA3, LAMB1, LARGE1, LATS2, LDLRAD4, LEKR1, LEMD3, LENG8, LEPR, LGI4, LHFPL2, LHPP, LIFR, LIMD1, LMLN, LMOD1, LNX2, LONRF1, LPGAT1, LPP, LRFN4, LRIG3, LRP11, LRRC17, LRRC37B, LRRC8A, LRRK2, MAMDC4, MAN1A1, MAN2A1, MAP1B, MAP2, MAP2K4, MAP2K6, MAP3K3, MAP3K5, MAP4K5, MAP6, MAP7D3, MAPK1, MAPK10, MARVELD1, MBNL1, MBOAT1, MBOAT2, MBTPS1, MDFIC, MDM2, MED13L, MEF2D, MEIS3, MERTK, METTL25, METTL4, MGMT, MID2, MIER1, MIPOL1, MIS18BP1, MMP24OS, MMUT, MOB3B, MOK, MRC1, MSRB2, MSS51, MTARC1, MTHFD2, MTM1, MTSS1, MTURN, MVB12B, MXD4, MYCBP2, MYH11, MYLIP, MYLK, MYO15B, N4BP1, N4BP2, N4BP2L1, NAA11, NAA16, NAALADL2, NADK2, NBN, NBPF15, NBPF9, NCBP3, NCK2, NCKIPSD, NCOA2, NCOA3, NCOA7, NDST1, NDUFAF5, NDUFAF6, NEK3, NES, NEXN, NFASC, NFE2L1, NFIA, NHS, NHSL1, NIBAN1, NID1, NNMT, NOL3, NOPCHAP1, NPAS3, NPIPB5, NPPA, NPPB, NRBP2, NRK, NT5M, NTRK2, NTRK3, NUMBL, OBSCN, OBSL1, OGFRL1, OGT, OPN4, OSBPL6, OSBPL9, OTULIN, OXCT1, PABPN1, PACSIN2, PAK1, PAM, PAPSS2, PARD3B, PARP4, PBX3, PCDH9, PCGF5, PCMTD2, PCSK5, PDCL3, PDE9A, PDGFC, PDZD2, PELI2, PER1, PEX1, PGR, PHACTR2, PHF10, PHF21B, PHF3, PHYHD1, PICALM, PID1, PIGZ, PIK3C3, PIK3CA, PIK3R1, PILRB, PIP4K2A, PIWIL4, PKNOX2, PLD5, PLEKHA2, PLEKHG1, PLGRKT, PLOD1, PLPP1, PLXDC2, PLXNA2, PM20D2, PNPLA7, POLE, POLE4, PPARG, PPIL6, PPIP5K2, PPM1B, PPM1H, PPP1CB, PPP2CB, PPP2R2D, PPP4R1, PRDM11, PRDM4, PRICKLE2, PRIMPOL, PRKCE, PRLR, PRPS1, PTEN, PTGR1, PTPDC1, PTPN12, PTPN13, PTPN14, PTPN21, PTPRG, PXK, RAB4A, RAB8B, RABGAP1, RABL6, RAD21, RALB, RALGAPA2, RANBP17, RANBP3L, RAP2A, RAPGEF1, RAPGEF2, RAPGEF5, RASAL2, RASL11A, RASSF4, RASSF8, RBBP6, RBM14-RBM4, RBM22, RBM33, RBMS3, RCAN2, RCBTB1, REEP1, REPS2, RERG, RESF1, RFNG, RFTN1, RFTN2, RGS11, RGS12, RGS7BP, RIMOC1, RMND5A, RNF115, RNF180, RNF217, RNF6, RORA, RPGR, RPS6KA2, RRAS, RRAS2, RUFY3, RXRA, RYBP, SAMHD1, SAMTOR, SAP25, SAP30L, SCARF2, SCN3A, SCN7A, SEC16B, SEC31B, SEMA6D, SERTAD2, SESN3, SETD3, SETD7, SFXN5, SGMS1, SH3RF3, SHC2, SHOC1, SIL1, SIN3B, SKI, SKP2, SLC10A7, SLC12A2, SLC19A2, SLC1A3, SLC23A2, SLC24A3, SLC25A27, SLC25A28, SLC25A29, SLC25A33, SLC25A45, SLC35D1, SLC35F5, SLC38A2, SLC38A6, SLC39A11, SLC44A1, SLC4A7, SLC66A2, SLC6A1, SMAD1, SMAD2, SMARCA2, SMARCA5, SMARCD3, SMC4, SMIM13, SMIM19, SOS2, SOX13, SP110, SP2, SP4, SPATA18, SPDYA, SPEF2, SPIRE1, SPOPL, SPSB1, SPTBN1, SRGAP1, SRRM2, SRSF12, STIM1, STK17B, STK24, STK38L, STK39, STOX2, STX3, STXBP1, SVIL, SWAP70, SYNE2, SYNM, TACR1, TAF5L, TAPT1, TARS3, TASOR, TBC1D1, TBC1D16, TBCD, TBCK, TCF15, TCP11L2, TEAD3, TENT4B, TEX29, TFDP1, TFDP2, TGFB3, THRB, THSD7A, THSD7B, TIPARP, TK2, TLK1, TMCC3, TMEM108, TMEM131, TMEM38B, TMEM50B, TMEM51, TMEM74B, TMEM8B, TMPRSS11D, TMTC1, TMX4, TNFRSF21, TNS2, TNS3, TOGARAM2, TOR1AIP1, TOX2, TP53BP2, TPM1, TPP2, TPTEP2-CSNK1E, TRABD2B, TRAF5, TRANK1, TRAPPC10, TRAPPC11, TRAPPC8, TRIM22, TRIM23, TRIM5, TRIM73, TRIO, TRPC6, TSC22D2, TSC22D3, TTC28, TUB, TUBA1C, TUBGCP5, TXNL4A, UBAC2, UBN2, UGGT2, ULK2, UNC13B, UPF1, USP12, USP24, UST, UTRN, UVSSA, VAMP4, VCL, VCPKMT, VOPP1, WASF2, WASF3, WDFY3, WDR48, WEE1, WNK3, WWC2, WWC3, XPR1, XRN1, YPEL1, YPEL5, YTHDC1, ZBTB1, ZBTB16, ZCCHC2, ZDHHC21, ZDHHC8, ZFAND5, ZFAT, ZFHX3, ZFP90, ZFYVE28, ZHX3, ZMAT1, ZMYND11, ZMYND8, ZNF117, ZNF140, ZNF189, ZNF197, ZNF235, ZNF236, ZNF280D, ZNF337, ZNF33A, ZNF385D, ZNF418, ZNF462, ZNF471, ZNF483, ZNF516, ZNF518B, ZNF559-ZNF177, ZNF571, ZNF577, ZNF618, ZNF667, ZNF678, ZNF704, ZNF783, ZNF844, ZNF862, ZRANB1

Column: NIHMS1835045-supplement-Supp_table_27_7.xlsx-PKP2_control-Gene
Genes (451): AASS, ABAT, ABCA10, ABCA5, ABCA6, ABCA9, ABHD3, ABO, ABTB2, ACADSB, ACSM1, ACSM3, ADAM33, ADARB2, ADGRF5, ADIPOR2, AFF1, AFF3, AK3, ALDH1A1, ALDH1L2, ALDH6A1, ALS2CL, AMY2B, ANKRD16, ANKRD33B, ANKRD36, ANKRD6, ANKS1A, APBB2, APP, ARHGAP10, ARHGAP21, ARHGAP22, ARHGEF7, ARL15, ATG2B, ATOSA, ATP10D, ATP11C, ATP9A, BACH2, BBOF1, BBS2, BCKDHB, BCL6, BCL7A, BEX4, BICC1, BIN1, BMP2, C5, C9orf72, CACHD1, CADPS2, CALCOCO2, CAMK1D, CAPRIN2, CARMIL1, CAT, CATSPER2, CCDC171, CCDC28A, CCDC40, CCL4, CCND3, CCSAP, CDK19, CDK6, CDS2, CEBPD, CELF2, CEP120, CEP192, CEP350, CERS6, CFAP70, CFH, CHST7, CHST8, CLCN5, CLMN, CNOT6L, COLGALT2, COPZ2, CPEB3, CPM, CRACR2A, CREBBP, CREG1, CRYL1, CSAD, CSRNP3, CTDSPL, CTNNAL1, CTSF, CYP4X1, DDX60, DENND1A, DENND3, DGKE, DIP2C, DLD, DNAI4, DOCK4, DOCK5, DOCK8, DOCK9, DOK6, DZIP1, ECHDC2, EEF1A2, EFHD1, EGFR, ELF1, ELMO1, ELOVL5, ELP1, ELP2, ENTPD6, EPCIP, EPHA4, ERC1, EVA1C, EVL, EZH1, EZR, FAIM, FAM117B, FAM186A, FBN1, FBXO32, FHL5, FIGN, FKBP5, FLT1, FMN1, FNBP1L, FNIP2, FOXN2, FOXN3, FOXO1, FOXO3, FRAS1, FUT8, GABPA, GABRB3, GAS6, GFRA1, GHR, GJA4, GNAL, GNB5, GNRH1, GPM6B, GPRC5B, GRAPL, GRB10, GSTA4, GULP1, GXYLT1, HACE1, HAPLN2, HBA2, HBB, HBP1, HERC3, HERPUD2, HINT3, HLF, HSD17B11, HSPG2, HTATIP2, ICA1L, IDS, IGF1R, IGFBP3, IKZF5, IL1RAPL1, INPP5F, IP6K2, IPO11, IQSEC1, IRAK3, IRS2, ITGA4, IZUMO4, JADE1, JAK1, JMY, KALRN, KANK1, KAT2B, KAT6B, KCNB1, KCNQ3, KCTD3, KIF27, KIZ, KLF12, KLF15, KLF2, KLF7, KLHL24, KREMEN1, KYAT1, LAMB1, LAMB2, LARGE1, LCAT, LDAH, LEKR1, LEMD3, LENG8, LEPR, LGR4, LIFR, LIMD1, LINGO1, LMLN, LONRF1, LRFN4, LRIG3, LRP11, LRP3, LRRC17, LTBP3, MAML3, MAN1A1, MAN2A1, MAP2K6, MAP6, MARCHF8, MARF1, MARVELD1, MBOAT2, MC1R, MED13L, MEGF9, MERTK, METTL4, MKLN1, MLLT3, MME, MOB3B, MR1, MRC1, MSH2, MTSS1, MTURN, MXD4, N4BP2L1, NAA11, NAALADL2, NADK2, NCALD, NCKIPSD, NCOA2, NCOA3, NDUFAF6, NEXMIF, NFASC, NFIA, NHSL1, NIPAL3, NNMT, NPAS3, NRK, NRP2, NSL1, NTRK3, NUDT16, NUMBL, OGFRL1, OPN4, OSBPL6, P2RY14, PACSIN2, PAPSS2, PARD3, PARD3B, PC, PCBD1, PCDH9, PCGF5, PDE9A, PDZD2, PER1, PHF21B, PHIP, PID1, PIGZ, PIK3CA, PIP4K2A, PKNOX2, PLD5, PLEKHG1, PLOD1, PLXDC2, PLXNA2, PNPLA7, PPIL6, PPM1B, PPM1H, PPP1CB, PREX2, PRIMPOL, PRPS1, PTEN, PTGDR2, PTGR1, PTGR3, PTPN13, PTPN14, PWWP3B, RAB40B, RAB8B, RAD21, RAPGEF1, RAPGEF2, RAPGEF5, RASAL2, RASGEF1B, RBBP6, RBM14-RBM4, RCAN2, RCBTB1, REPS1, REPS2, RERG, RFNG, RFTN1, RFTN2, RGS11, RGS7BP, RHOB, RIMKLB, RMND5A, RNF115, RNF215, RPS6KA2, RRAS, RRAS2, SAMHD1, SAP25, SCARA3, SCN7A, SERINC5, SERTAD2, SESN3, SGMS1, SGPL1, SHOC1, SIL1, SKI, SLBP, SLC12A2, SLC19A2, SLC1A3, SLC24A3, SLC25A29, SLC35D1, SLC35D2, SLC38A2, SLC44A1, SLC46A3, SLC4A7, SLC66A2, SLC67A1, SLIT2, SMARCA2, SMIM10L2B, SMIM13, SOD3, SOS2, SP4, SPEF2, SPSB1, SPTBN1, SRGAP1, SSBP3, STIM1, STK17B, STK39, STOX2, STX3, SUSD4, SWAP70, TACR1, TASOR, TBL1X, TCF7L2, TCFL5, TENT4B, TFCP2L1, TFDP2, TGFBR3, THOC7, TIPARP, TLK1, TMEM123, TMEM245, TMEM38B, TMEM50B, TMEM51, TMEM74B, TMEM8B, TMTC1, TMX4, TNFRSF21, TNIK, TOR1AIP1, TOX2, TRIM22, TRIM5, TRMT1L, TSC22D3, TSHR, TUB, TUBA1C, UBAC2, UBAP1L, UBN2, ULK2, UPB1, UPP2, WASF2, WASF3, WDTC1, WNK3, YPEL1, YPEL3, ZBTB16, ZBTB20, ZFAND5, ZFYVE28, ZHX3, ZMAT1, ZNF189, ZNF233, ZNF263, ZNF274, ZNF385D, ZNF471, ZNF483, ZNF516, ZNF518A, ZNF559-ZNF177, ZNF703, ZNF704, ZRANB1

Column: NIHMS1835045-supplement-Supp_table_27_7.xlsx-PVneg_control-Gene
Genes (775): ABAT, ABCA10, ABCA6, ABCA9, ABCC5, ABCG2, ABHD3, ABL2, ACBD6, ACTN4, ACVR1, ADARB1, ADGRA3, ADGRL2, ADNP2, AFF1, AFF2, AFF3, AGAP1, AGPAT3, AGTPBP1, AHCTF1, AK3, AKAP8L, AKT3, ALDH1A1, ALPK1, AMPH, ANKDD1B, ANKRD10, ANKRD16, ANKRD17, ANKRD29, ANKRD6, ANKS1A, ANO2, ANTXR1, ANTXR2, ANXA4, APBA1, APBB2, APBB3, APLF, APOL6, APP, ARHGAP10, ARHGAP17, ARHGAP18, ARHGAP21, ARHGAP32, ARHGAP33, ARHGAP44, ARHGEF7, ARID1A, ARID5B, ARK2N, ARL15, ARMC2, ARSJ, ASTN1, ASXL3, ATAD2, ATG13, ATG2B, ATOSA, ATP10A, ATP10D, ATP11C, ATP9A, ATXN1, ATXN7, AUH, AUTS2, BACH2, BAIAP3, BATF2, BBOF1, BBS2, BEND7, BICC1, BICD1, BICRAL, BLTP1, BLTP3A, BMP2, BMP2K, BMPR2, BRI3BP, BTN3A1, BTN3A2, BTRC, C5AR1, C9orf153, CACHD1, CACNA2D3, CADPS2, CALCRL, CALHM5, CAPRIN2, CARD8, CARMIL1, CATSPER2, CBFB, CCDC102A, CCDC146, CCDC149, CCDC171, CCDC50, CCDC68, CCDC7, CCND3, CCSAP, CD163, CDC42BPB, CDCA7L, CDH6, CDK14, CDK19, CDK6, CDKL1, CDS2, CDYL, CELF2, CEP112, CEP120, CEP350, CERS6, CFAP70, CFH, CFLAR, CHST11, CHST8, CHSY3, CILK1, CLASP1, CLASP2, CLIC4, CLMN, CLTCL1, CMIP, CNNM2, CNOT1, COBLL1, COL14A1, COL8A1, CPEB2, CPEB3, CPED1, CRACR2A, CRADD, CREB5, CREBBP, CREBRF, CRTC3, CRYBG3, CSAD, CSRNP3, CTDSPL, CTIF, CYBRD1, CYP27A1, CYP4X1, CYP7B1, DACH1, DCLK2, DDX60, DDX60L, DENND1A, DEPTOR, DGKB, DICER1, DIP2C, DIPK1A, DMTF1, DNAJC5, DNAJC6, DNMT3A, DOCK1, DOCK5, DOCK9, DOK6, DOP1B, DPYD, DST, DTWD1, DUSP16, DYNLT5, DZIP1, ECPAS, EEIG2, EFCAB7, EFHD1, EFR3A, EGFR, EIF2AK2, EIF4E3, ELAPOR2, ELF1, ELMO1, ELOVL5, ELP1, ENTPD1, EPC2, EPHA4, EPS15, EPSTI1, ERC1, ERCC6, ERI3, ERO1B, ETV5, EVL, EXT1, EXT2, FAM107B, FAM111A, FAM117B, FAM120A, FAM168A, FAM174B, FAM20C, FARP1, FARP2, FARS2, FAT1, FAT3, FBN1, FBXO31, FBXO32, FBXW4, FGD4, FGF1, FGF14, FHL5, FILIP1, FKBP5, FLI1, FLT1, FMN1, FOSB, FOXN3, FOXO1, FOXO3, FREM1, FRK, FRS2, FRY, FRYL, FUT8, GAB1, GAB3, GABBR1, GABPA, GABPB2, GALNT18, GALNT2, GALNT7, GBP1, GBP2, GBP3, GBP4, GHR, GLI3, GLS, GMPS, GNA12, GNAQ, GNB4, GOLM2, GPCPD1, GPR137B, GRB10, GRID1, GRIN2C, GRK3, GRM8, GSAP, GSDME, GXYLT1, HACE1, HBP1, HCLS1, HDAC4, HDAC9, HDGFL3, HDX, HECA, HEG1, HERC4, HERC6, HIC2, HIPK3, HP1BP3, ICA1L, IDS, IFI44, IFI44L, IFI6, IFIH1, IFT54, IGF1R, IL1R1, IL1RAPL1, INPP4A, INPP4B, INPP5A, INPP5F, IPO11, IQCJ-SCHIP1, IQGAP2, IQSEC1, IRAK3, IRS1, IRS2, ITGA1, ITGA4, ITPK1, JADE1, JAK1, JAK2, JAM2, JDP2, JMY, KALRN, KAT2B, KCNAB1, KCNMB4, KCNQ3, KCNS3, KCNT2, KCTD1, KDM1A, KDM3A, KDM4B, KDM6A, KIF13A, KIF26B, KIF5C, KIZ, KLC1, KLF12, KLF2, KLF7, KLHL29, KLHL42, KPNA4, LATS2, LCOR, LDB2, LDLRAD3, LDLRAD4, LEMD3, LEPR, LONRF1, LRBA, LRCH2, LRFN5, LRIG1, LRP11, LRP5, LRRC17, LRRC37B, LRRK1, LRRK2, LTBP2, MAFB, MAML3, MAN1A1, MAN2A1, MAP2, MAP2K6, MAP3K3, MAP3K5, MAP4K5, MAP6, MAPK1, MARK1, MARVELD1, MAST4, MBD5, MBOAT1, MBOAT2, MBTD1, MBTPS1, MCU, MDFIC, MECOM, MED13L, MEGF9, MEIS1, MEIS3, MEOX2, MERTK, METTL4, MFHAS1, MGMT, MID1, MID2, MITF, MLLT3, MLLT6, MOB3B, MPDZ, MRC1, MS4A4A, MS4A6A, MSL2, MTARC1, MTARC2, MTM1, MTSS1, MTURN, MVB12B, MX1, MX2, MXD4, MYCBP2, MYH11, MYLIP, MYLK, MYO15B, MYO18A, MYO1D, MYO1E, MYO5A, N4BP1, N4BP2L1, NAA16, NAALADL2, NBEAL1, NCALD, NCK2, NCKIPSD, NCOA2, NCOA3, NDE1, NDRG1, NEDD4, NEGR1, NEU3, NFASC, NFIA, NHS, NHSL1, NIBAN1, NLRC5, NMD3, NOTCH2, NOX4, NPAS2, NPAS3, NPL, NPPA, NRIP1, NRK, NT5C2, NUP153, OAS1, OAS2, OAS3, OGT, OPN4, OSBPL6, OSBPL9, OTUD7A, PACSIN2, PARD3, PARD3B, PARP12, PARP14, PARP4, PAWR, PBX3, PCMTD2, PDE9A, PDGFC, PDZD8, PELI1, PELI2, PGR, PHACTR2, PHF2, PHF21B, PHF3, PHIP, PHLPP1, PICALM, PID1, PIGZ, PIK3CA, PIP4K2A, PIWIL4, PKD2, PKNOX1, PKP4, PLA2R1, PLAGL1, PLCB4, PLCL1, PLCL2, PLD5, PLEKHG1, PLGRKT, PLS3, PLSCR1, PLSCR2, PLXDC2, PPFIBP1, PPIP5K1, PPM1E, PPM1H, PPP1CB, PPP2CB, PPP2R2D, PRDM1, PREX2, PRICKLE2, PRIMPOL, PRKCE, PRR5L, PRRC2B, PRTG, PTCD2, PTPN12, PTPN13, PTPN14, PTPN21, PTPRC, PTPRG, PTPRK, PTPRM, PXDC1, PXK, RAB11FIP3, RAB40B, RABGAP1, RALGAPA2, RALGPS1, RANBP17, RAPGEF1, RAPGEF2, RAPGEF5, RASAL2, RBM14-RBM4, RBM33, RBM45, RBPMS, RCAN2, RCBTB1, RERE, RERG, RFFL, RFTN1, RFTN2, RFX7, RGS11, RGS12, RGS7BP, RHOBTB1, RHPN2, RNF115, RNF169, RNF180, RNF19B, RNF213, RNF215, RNF216, RNF217, RNF38, ROBO1, RORA, RPGR, RPS6KA2, RRAS2, RREB1, RSAD2, RUFY3, SAMD4A, SAMD4B, SAMD9L, SAMHD1, SAP25, SATB2, SCD5, SCN3A, SCN7A, SEC24B, SEMA6D, SESN3, SFMBT2, SGIP1, SGK1, SGMS1, SH3BGRL, SH3KBP1, SHOC1, SHROOM4, SIN3A, SKI, SKP2, SLC10A7, SLC23A2, SLC24A3, SLC25A27, SLC35D1, SLC35F5, SLC44A1, SLC4A7, SLC66A2, SLC6A1, SLCO3A1, SLFN12L, SLIT2, SLX4IP, SMAD2, SMARCA2, SMCHD1, SMIM13, SMOC2, SMYD3, SNTB1, SOS2, SP100, SP110, SP4, SPATA18, SPATS2L, SPECC1, SPEF2, SPIRE1, SPOP, SPSB1, SPTBN1, SRBD1, SRGAP1, SSBP3, ST6GALNAC3, ST8SIA4, STAG2, STAT1, STAT2, STAT4, STAT5B, STK24, STK38L, STK39, STOX2, STXBP4, SUFU, SVEP1, SWAP70, SYNE1, SYNE2, SYTL2, TACR1, TANC2, TAPT1, TASOR, TBC1D1, TBC1D12, TBC1D4, TBC1D9, TBCD, TBCK, TBL1X, TBL1XR1, TBX15, TCEANC2, TCF20, TCF7L1, TCF7L2, TCP11L2, TDRD7, TENT4B, TFDP2, TGFBR3, TIAM2, TMCC3, TMEM108, TMEM117, TMEM131, TMEM131L, TMEM51, TMEM74B, TMEM8B, TMTC1, TNFSF13B, TNIK, TNS3, TOR1AIP1, TOX2, TPP2, TPTEP2-CSNK1E, TRAF5, TRANK1, TRAPPC11, TRAPPC8, TRIM22, TRIM38, TRIM5, TRIO, TRPC6, TRPS1, TSC22D2, TSHZ3, TTC28, TTC39B, TTC7B, TTYH3, TUBD1, TXNL4A, UBAP1L, UBE2G2, UBE2H, UBL3, UBN2, ULK2, UPP2, USF2, USP24, USP25, USP3, UTRN, VAV3, VCL, VGLL4, VOPP1, VPS13C, WASF2, WDFY3, WIPF1, WWC2, WWC3, XAF1, XKR6, XPO7, XRN1, YAP1, YLPM1, YPEL1, YPEL2, ZBTB1, ZBTB16, ZC3HAV1, ZCCHC2, ZDHHC11B, ZDHHC21, ZFP90, ZFYVE28, ZHX2, ZMAT1, ZNF236, ZNF274, ZNF280D, ZNF33A, ZNF385D, ZNF462, ZNF471, ZNF483, ZNF496, ZNF516, ZNF532, ZNF559-ZNF177, ZNF571, ZNF618, ZNF667, ZNF678, ZNF704, ZNF710, ZNF844, ZNF846, ZNF891, ZNRF3, ZRANB1, ZSWIM5
